Source: Rummagene, which extracts columns of genes from supplementary tables. Genes are given as human symbols even where the study used another organism, and not in the table's order.

Genes (358): ABR, ACAT2, ACLY, ACOT7, ACTR1B, ACTR2, ACTR3, ADAM10, ADD1, ADH5, ADSS2, AHCY, AIP, AKAP12, ANP32B, ANXA11, ANXA3, AP2A1, APEH, APOA1, APOC3, ARCN1, ARPC1B, ARPC2, ARPC4, ARPC5, ATIC, ATP1A1, ATP2B4, ATP5F1A, ATP6V1B1, BAX, BCAT1, BID, BOLA2, BSG, C4A, CAND1, CAPG, CAPN2, CAPZA2, CARS1, CBR1, CBX3, CCL3, CCN1, CCT2, CCT4, CCT5, CCT6A, CCT7, CD81, CDC37, CDH2, CDV3, CFI, CFL2, CKAP4, CKB, CLIC6, CLTA, CLTC, CNN3, CNOT12, COL7A1, COLGALT1, COMT, COPB1, COPB2, COPE, COPG1, COPS8, CPNE1, CRIP2, CST4, CTPS1, CTTN, CXCL5, CYB5R3, CYCS, CYFIP2, DCTN2, DNAJC8, DPYSL3, DYNC1I2, DYNLRB2, EFNB1, EHD1, EIF2S1, EIF2S3, EIF3C, EIF3D, EIF3F, EIF4G1, EIF4G3, EIF4H, EIF6, ELOB, ENO2, EPB41L2, EPRS1, ERO1A, ESD, ESYT1, ETHE1, EXOC3L4, F2, F3, FASN, FDPS, FERMT2, FHL2, FRYL, FSCN1, FUBP1, FUS, GBE1, GGH, GLRX3, GLUD1, GNAI2, GNB1, GNB2, GRPEL1, H2BC11, H4C1, HADHA, HARS1, HGFAC, HINT1, HLA-A, HMGB3, HNRNPA3, HNRNPAB, HNRNPD, HNRNPDL, HNRNPH1, HNRNPH3, HNRNPL, HRAS, HSPA4, HSPA6, HSPA9, HSPH1, HYPK, ICAM1, ICAM5, IDH1, ILF3, ILK, IMPDH2, ITGA2, ITGA5, ITGB1, ITGB3, ITIH3, KANK2, KHSRP, KIF5B, KRT5, KRT7, KRT78, LAMC2, LAP3, LDLR, LMNB1, LMNB2, LRRC47, LRRC59, LTA4H, LTBP2, LTBP4, MAN2B1, MANBA, MANF, MAP1B, MAP2, MAP3K9, MAPRE1, MAT2A, MMP3, MMP9, MVD, MVP, MYH10, MYH14, MYL1, MYL9, NANS, NAP1L1, NARS1, NDRG1, NEDD8, NEFL, NES, NME1, NPEPPS, NSF, NT5E, NUDT5, P4HA1, P4HA2, PA2G4, PABPC1, PAFAH1B1, PAFAH1B2, PAFAH1B3, PAICS, PALLD, PCBP1, PCBP2, PCMT1, PCNA, PDCD5, PDCD6IP, PDLIM4, PDXK, PFDN1, PFKP, PGD, PGM1, PGM3, PHB1, PHGDH, PHPT1, PIN1, PLAT, PLAUR, PLIN3, PNP, PON2, POTEE, PPA1, PPP1R14B, PPP1R18, PPP2R1A, PPP6C, PRDX4, PRKAR2A, PRSS1, PSMA2, PSMA4, PSMB3, PSMC2, PSMC5, PSMC6, PSMD2, PSMD6, PTGR1, PVR, PYGB, RAB11A, RAB1A, RAB5C, RAC1, RACGAP1, RAD23A, RAN, RANBP1, RCN2, REXO2, RHOA, RHOC, RNPEP, RPL10, RPL10A, RPL11, RPL12, RPL18, RPL18A, RPL19, RPL30, RPL36, RPL4, RPL6, RPLP0, RPLP1, RPS10, RPS11, RPS12, RPS13, RPS14, RPS16, RPS18, RPS19, RPS27A, RPS28, RPS29, RPS3, RPS4X, RPS5, RPS6, RPS7, RPS8, RPS9, RRM2, RTCB, RUVBL2, S100A16, S100A6, SCRN1, SDF4, SEC13, SEC23A, SEMA7A, SERBP1, SERPINA7, SERPINB2, SERPINF1, SET, SF3B3, SFPQ, SHCBP1, SLC2A1, SLC39A14, SMS, SMTN, SND1, SNX18, SORD, SPTAN1, SSB, ST13, STAT1, SUB1, SUMO3, TCP1, TF, TFPI2, TFRC, TNPO1, TOMM34, TOMM70, TPBG, TRIM4, TUBA1C, TUBAL3, TUBB, TUBB1, TUBB3, TUBB6, TWF2, UBE2D3, UBE2N, UCHL3, UGDH, USP14, USP5, VAMP3, VASP, VBP1, VGF, VPS35, WARS1, YBX1, YWHAG, YWHAH, ZYX
Column: pbio.3000599.s013.xlsx-RAS-only_secretome-Unnamed_3

Genes (32): ABCB7, AIG1, AP3M2, ART3, CHCHD7, CNOT6, DHRS7B, DNAI3, EBI3, ENPP4, GTF3C5, HSPA6, KCNA3, KRTAP1-1, MED13, MMAA, NAAA, NDRG4, NFASC, PCOLCE2, PDCL, RPS3, SERPINB10, SERPINI1, SH3BGR, SLC35E3, SLC6A6, TASOR, TMEM205, ZKSCAN3, ZNF124, ZSCAN18
Column: pbio.3000599.s013.xlsx-IR-only_transcriptome-Transcriptome_changes_exclusive_to_IR-induced_Senescent_cells

Genes (1732): AAAS, AADAC, ABCC10, ABCC3, ABCC6, ABCD1, ABCG4, ABHD13, ABHD17B, ABL2, ACADS, ACADSB, ACBD3, ACBD6, ACIN1, ACOD1, ACOT12, ACOT9, ACOX1, ACOX3, ACP1, ACP5, ACP7, ACSS3, ACTG2, ACTMAP, ACYP1, ADAM11, ADAM23, ADAMTS3, ADAMTS8, ADAP2, ADAR, ADAT1, ADAT2, ADCY5, ADH1A, ADH1B, ADH1C, ADI1, ADORA2B, ADPRS, ADRM1, ADSS2, AFAP1L1, AFF1, AFF3, AFF4, AFG3L2, AFTPH, AGAP1, AGAP3, AGO2, AGO3, AGO4, AGTR1, AHI1, AHNAK, AIP, AK5, AKAP11, AKAP19, AKR1B15, AKR1C1, AKR1C2, AKR1C3, AKR7A2, AKT1S1, ALDH6A1, ALDH9A1, ALG10B, ALG3, ALKBH2, ALS2, AMIGO2, AMOTL1, ANAPC2, ANGPT1, ANGPT2, ANKRD13D, ANKRD27, ANKRD33, ANKRD36, ANKRD39, ANKRD54, ANO1, ANTKMT, ANXA11, ANXA5, ANXA9, AOPEP, AP2A2, AP2B1, AP2M1, AP3M1, AP4S1, APIP, APOE, APOL1, APOL2, APOL5, APRT, AQP1, AQP3, ARFGAP1, ARFIP2, ARHGAP1, ARHGAP10, ARHGAP20, ARHGAP25, ARHGAP27, ARHGAP39, ARHGEF26, ARID3B, ARIH2, ARL16, ARL2, ARL5B, ARL6IP6, ARMC10, ARMCX5, ARPC5, ARRDC4, ASAP1, ASB13, ASB2, ASPA, ASPHD1, ASPNAT, ATAT1, ATF5, ATF6B, ATF7IP, ATG4D, ATG7, ATL2, ATM, ATP10A, ATP11A, ATP11B, ATP1A1, ATP2A3, ATP2B1, ATP5F1E, ATP6V0D2, ATP8A1, ATPAF2, ATPSCKMT, ATXN2, ATXN3, ATXN7L1, ATXN7L3, AVL9, AXIN1, B3GALNT1, B3GALT1, B3GNT8, B4GALT6, BAALC, BABAM2, BACE1, BACH2, BAG5, BAIAP2, BAZ2A, BBX, BCAS1, BCL2A1, BCL6B, BCL7B, BCORL1, BDP1, BEAN1, BEGAIN, BEND3, BEND5, BEND6, BET1L, BID, BLVRA, BLZF1, BMAL1, BMP5, BMP6, BMP7, BOD1L1, BOLA2B, BRAF, BRAT1, BRINP3, BRME1, BRWD1, BTBD8, BTN3A3, C10orf88, C11orf87, C12orf56, C12orf60, C15orf62, C16orf89, C19orf47, C19orf81, C1QTNF7, C2, C2CD2, C2orf81, C3orf80, C4A, C4B, C5orf47, C5orf63, C8orf58, C9orf72, CABLES2, CABP7, CACNA1B, CACNA2D4, CACNG4, CACNG7, CACNG8, CACUL1, CADPS, CAMK2A, CAMSAP2, CAMTA1, CAP2, CAPS2, CAPZB, CARD10, CARD16, CASC3, CASP1, CASS4, CBLN2, CCDC102B, CCDC110, CCDC122, CCDC126, CCDC136, CCDC170, CCDC174, CCDC22, CCDC28A, CCDC30, CCDC32, CCDC66, CCDC88C, CCL26, CCL3, CCL3L3, CCL4, CCNA1, CCNJ, CCNO, CCNT1, CCR1, CD109, CD37, CD4, CD69, CD82, CD93, CDC14A, CDC14B, CDC42SE1, CDC73, CDCA7L, CDH20, CDHR2, CDHR3, CDK13, CDK5RAP1, CDK9, CDYL2, CELF1, CEP120, CEP19, CEP43, CERS1, CFAP298, CFAP410, CFAP97D1, CFD, CFDP1, CFTR, CGN, CHCHD10, CHD2, CHD7, CHDH, CHGB, CHL1, CHMP2A, CHRDL2, CHRNA1, CHRNA9, CHRNB1, CHST1, CHST14, CHST2, CHST6, CIPC, CISD1, CIZ1, CLDN11, CLDN14, CLDN4, CLDN5, CLDND1, CLEC11A, CLGN, CLMB, CMPK2, CNBP, CNNM2, CNOT8, CNTN3, CNTN4, COG3, COL18A1, COL19A1, COL22A1, COL24A1, COL26A1, COL28A1, COMMD5, COMTD1, COP1, COPE, COPS7B, COQ9, CORO7, COX19, COX4I1, COX5B, COX7A2L, CPLANE1, CRACD, CRELD2, CREM, CRH, CRISPLD1, CRKL, CRLF3, CRTC2, CRYZL1, CSMD2, CSNK1G1, CSNK2A1, CSNK2B, CSPP1, CSRNP1, CST1, CST2, CST4, CTDP1, CTNND1, CTPS2, CTTNBP2, CTTNBP2NL, CUBN, CUL9, CUTC, CUX1, CUZD1, CXADR, CXCL11, CXCL5, CXCR4, CXXC4, CXXC5, CYB5A, CYB5R5, CYFIP1, CYP19A1, CYP27B1, CYP3A7, CYREN, CYRIA, CYTH1, CYTH4, CYTL1, CZIB, DACH2, DAGLA, DALRD3, DBN1, DBP, DCAF17, DCC, DCHS1, DCSTAMP, DDHD1, DDX5, DDX55, DDX59, DENND11, DENND1A, DENND1B, DENND2D, DENND4C, DGKD, DGKE, DGKG, DGKZ, DGLUCY, DHX34, DIAPH2, DIDO1, DIMT1, DIPK1A, DIPK1B, DIPK2A, DIS3, DLG5, DLL4, DLST, DMAC2L, DMRTA1, DMXL2, DNAH8, DNAJC21, DNAJC24, DNAJC5B, DNER, DNTTIP1, DOCK9, DPF3, DPH3, DPM1, DPM2, DPM3, DPY30, DPYD, DRAXIN, DRC4, DRD1, DRG2, DSE, DST, DTNB, DTNBP1, DTX2, DUS1L, DUSP14, DUSP18, DUSP7, DYNLT2, DYNLT2B, DYNLT4, DYRK3, E2F6, ECPAS, EDF1, EEF1A1, EEF1B2, EEPD1, EFCC1, EFHC2, EFNA4, EFNA5, EFS, EGF, EGFL6, EHD3, EID3, EIF2A, EIF2AK1, EIF2D, EIF3F, ELAC1, ELANE, ELK4, ELL, ELOB, ELOVL1, ELOVL4, EMC6, EMID1, EML6, EMP1, ENDOG, ENOX1, ENPP6, ENTPD1, ENTPD6, ENTR1, ENTREP1, EOLA2, EPB41L2, EPB41L3, EPN2, EPPK1, EPS15L1, ERAP1, ERBB3, ERCC1, ERCC3, ERCC5, ERMP1, ESAM, ESCO1, ESPNL, ESR2, ESRRA, ETFBKMT, ETNK1, ETV3, EXOSC4, EXPH5, EXTL2, EYA4, EYS, F2RL1, FAF2, FAHD2B, FAM117A, FAM135A, FAM13A, FAM13C, FAM168B, FAM171B, FAM222A, FAM222B, FANCE, FAT4, FBLN7, FBN1, FBXL13, FBXL15, FBXL18, FBXL6, FBXO15, FBXO21, FBXO27, FBXO4, FBXO48, FBXW9, FCGR1A, FCHSD2, FDX1, FER1L6, FERMT3, FGD6, FGF1, FGF10, FGF17, FGFR1OP2, FGL2, FJX1, FKBP11, FKBP15, FKBP1B, FKBP1C, FLAD1, FLYWCH2, FMNL3, FMO2, FMO3, FMO5, FNBP1, FNDC5, FOS, FOXD2, FOXJ2, FOXL2, FOXO1, FOXQ1, FRAT2, FREM2, FRMPD4, FRRS1, FRZB, FSIP2, FST, FSTL4, FZD5, FZR1, G0S2, GABARAPL1, GABPB2, GABRA2, GABRA5, GABRB1, GABRQ, GAK, GALNT16, GALNT4, GALNT9, GALT, GAPVD1, GATAD2B, GBA2, GBF1, GBP3, GCA, GCSAM, GDA, GDAP2, GDF10, GDF5, GFOD2, GFUS, GGA2, GGA3, GGT1, GIT1, GJB2, GK5, GLB1L, GLDC, GLDN, GMDS, GMPPA, GNA11, GNA13, GNG7, GNL3L, GNPAT, GNRH1, GOLGA2, GOLGA8M, GOLGA8N, GOLGA8R, GOLT1B, GORAB, GORASP1, GPANK1, GPATCH2L, GPBP1, GPC2, GPC4, GPR135, GPR183, GPR20, GPR78, GPR88, GPRC5B, GPX4, GRAP2, GRIA4, GRIK4, GSTP1, GSTT2B, GTF2E2, GTF3C1, GTPBP3, GUSB, H2AC11, H2AC25, HAVCR2, HCRTR1, HECTD2, HELZ, HEMK1, HERC5, HES7, HHEX, HIC2, HIF1A, HIPK1, HIVEP1, HIVEP3, HNRNPA1L2, HOGA1, HOMER1, HOPX, HOXA2, HOXA3, HOXA5, HOXA7, HOXB2, HOXB3, HOXB4, HOXB5, HOXB6, HOXB9, HP1BP3, HPCAL1, HPS5, HR, HRCT1, HSD17B11, HSD17B4, HSD17B8, HSPB1, HSPG2, HTR1D, HTR7, HYKK, IFITM1, IFNA1, IFNE, IFT172, IFT74, IGDCC3, IGF1R, IGFALS, IGFBP1, IGFN1, IGHMBP2, IGSF23, IKZF4, IL11RA, IL15, IL16, IL17RA, IL1RAPL1, IL24, IL27RA, IL31RA, IL33R, IL34, IL36B, IL36RN, IL4I1, IL6R, IMPG2, INF2, ING1, ING2, INMT, INO80C, INPPL1, INTS1, INTS11, INVS, IP6K3, IPO8, IQCB1, IQGAP2, IRAG1, IRF2BP1, IRF3, ISG20L2, ISOC1, ITFG2, ITGAX, ITGB3, ITPKA, ITPR2, JAKMIP3, JARID2, KALRN, KANK2, KAT2A, KATNAL2, KATNB1, KATNBL1, KBTBD4, KBTBD8, KCNC1, KCND1, KCND3, KCNE1, KCNF1, KCNH2, KCNIP2, KCNJ14, KCNK2, KCNMB3, KCNN3, KCTD13, KCTD20, KCTD8, KDELR1, KDM4D, KDM5C, KDM7A, KEAP1, KGD4, KIF17, KIF21A, KIF21B, KIT, KLC2, KLF10, KLF13, KLF15, KLF16, KLHDC10, KLHL11, KLHL15, KLHL17, KLHL18, KLHL23, KLHL26, KLHL4, KMT2C, KMT2E, KPNA6, KPTN, KRABD2, KRABD5, KRI1, KRIT1, KRT23, KRT79, LAMTOR5, LAP3, LARP1B, LAT2, LATS2, LCE1F, LCE2B, LCE2C, LCE3D, LCNL1, LDB3, LHCGR, LILRB3, LIMD1, LIPC, LLGL1, LMAN1, LMO2, LMO3, LMTK2, LNPEP, LONRF2, LONRF3, LOXL3, LPAR1, LPAR6, LPCAT4, LPP, LRCH4, LRFN5, LRP1B, LRP6, LRRC10B, LRRC37A, LRRC41, LRRC42, LRRC73, LRRC8A, LRRN1, LRRTM2, LRTOMT, LSM12, LTB4R, LTB4R2, LTN1, LUZP2, LYPLA1, LYPLAL1, LYSET, LYST, MAB21L2, MACF1, MACIR, MAD2L1BP, MAGED1, MAGEE1, MALSU1, MAN1C1, MANEA, MAOA, MAP1A, MAP2K2, MAP3K2, MAP3K9, MAP7D1, MAPK10, MAPK14, MAPK6, MAPK8IP1, MAPKAPK2, MAPKBP1, MAPT, MARK2, MARS2, MASP2, MAST1, MAT2A, MATCAP1, MBD1, MBIP, MCAT, MCCC1, MCMDC2, MCUR1, ME2, MEAF6, MECOM, MED12L, MED18, MED19, MED26, MED31, MEGF10, MEPCE, MEST, METRN, METTL23, METTL3, MFHAS1, MFSD2A, MIB1, MICALL1, MID2, MILR1, MIMS1, MIPOL1, MKLN1, MKRN2, MLANA, MMGT1, MMP10, MMP12, MMP13, MMP19, MMP23B, MMP3, MMP7, MMP8, MMP9, MORC2, MORC3, MPDZ, MPG, MPHOSPH6, MPHOSPH8, MPPED2, MRGBP, MRI1, MRM3, MROH6, MROH9, MRPL50, MRPL55, MRPS25, MRPS5, MSC, MT-ATP6, MT-ATP8, MTF1, MTFR1, MTMR14, MTO1, MTRES1, MTRF1L, MTRFR, MUC12, MUSK, MXRA5, MYBBP1A, MYEF2, MYH7B, MYH9, MYLK, MYOF, MZT2A, NAF1, NAGPA, NARF, NARS1, NBEAL1, NBPF12, NBPF20, NCBP2, NCOA2, NDP, NDUFAB1, NDUFAF4, NDUFB2, NDUFS4, NDUFS8, NDUFV3, NECAB3, NEK10, NEK9, NETO1, NFAT5, NFS1, NFXL1, NGLY1, NHLH1, NHLRC2, NKAIN1, NKRF, NNAT, NOP53, NOVA1, NOX4, NPHP4, NPM2, NPPC, NPTX2, NR2E3, NR2F6, NR3C2, NRBP1, NRIP1, NRIP2, NRP1, NRROS, NSG1, NSUN6, NTF3, NTN3, NTSR1, NUDT10, NUDT16L1, NUDT17, NUDT7, NUMA1, NUTM2A, NUTM2D, NXN, NXNL2, NYNRIN, OARD1, OAS3, OASL, OBI1, ODAPH, OGFOD1, OLFM1, OMA1, OMG, OR51E2, OR8D1, ORAI1, OSBPL11, OSBPL6, OSGEP, OTUD4, OVCH1, OXA1L, OXTR, P2RX6, P2RX7, P2RY8, PAEP, PAK2, PAK3, PALLD, PALM2AKAP2, PAN2, PANK1, PANK4, PARP4, PARVB, PAWR, PBLD, PBX2, PCBP3, PCBP4, PCDH12, PCDHA4, PCDHB12, PCDHB13, PCDHB15, PCDHB5, PCDHGA11, PCDHGA5, PCDHGA9, PCGF1, PCGF3, PCGF5, PCSK7, PDE10A, PDIK1L, PDXDC1, PDXP, PDZD8, PEAK1, PELO, PENK, PER1, PER3, PEX1, PEX11G, PEX12, PEX13, PF4, PGM3, PGP, PHC2, PHC3, PHF11, PHLDB1, PHOSPHO1, PI3, PIAS1, PIBF1, PIGA, PIGQ, PIK3C2A, PIK3CA, PIK3CB, PIK3CD, PIK3CG, PIM3, PIP5K1B, PITPNM2, PKIB, PKIG, PLAA, PLAAT4, PLAGL1, PLB1, PLCB1, PLCD4, PLEKHG1, PLEKHG4B, PLIN4, PLXDC1, PLXND1, PMEPA1, PNISR, PNKP, PNLIPRP3, PNMA8B, PNPLA4, PNPLA8, POGZ, POLR1C, POLR2H, POLR3D, POLR3E, POLR3H, POLRMT, POU2F1, PPA2, PPARG, PPARGC1B, PPBP, PPM1H, PPP1R26, PPP3CB, PPP3R1, PPP4R2, PPP4R4, PPTC7, PRAF2, PRAG1, PRDM6, PRICKLE2, PRKRA, PRLR, PRPSAP1, PRR14L, PRR22, PRRC1, PRSS21, PRSS22, PRSS35, PRUNE2, PSD, PSD4, PSENEN, PSG7, PSMC1, PSMD8, PTAR1, PTGDR2, PTGER4, PTGES2, PTGR1, PTPDC1, PTPN3, PTPRE, PTPRG, PTRH2, PTS, PUM2, PURA, PWWP2A, PXMP4, PYGB, QDPR, QRICH2, RAB11FIP1, RAB15, RAB26, RAB28, RAB38, RAB39B, RAB3D, RAB3GAP2, RAB40C, RAB43, RAB5IF, RAB8B, RABEP1, RAD1, RAD21L1, RAD52, RALBP1, RALGAPA1, RALGAPB, RALGPS2, RAP1A, RAP1GAP, RAPGEF2, RAPGEF3, RARB, RASD1, RASGRP3, RASL10A, RASSF4, RAVER2, RBAK, RBBP8, RBM20, RBM39, RBM5, RECQL5, RELN, REPS1, REPS2, RERE, REST, REV1, REX1BD, RFESD, RFK, RGP1, RGS17, RGS19, RGS20, RGS5, RGS6, RGS7, RHCG, RHOB, RHOC, RHOD, RHOF, RHOG, RHOT1, RIC8A, RICTOR, RIPK1, RIPOR1, RLF, RLIG1, RMC1, RNF125, RNF126, RNF166, RNF214, RNF25, RNF4, RNF5, RNFT1, RO60, ROBO4, ROM1, ROPN1L, ROR1, ROS1, RP1, RPAIN, RPE, RPE65, RPL10, RPL3, RPL35A, RPLP0, RPRD1A, RPRD2, RPS10, RPS6KA3, RPS6KB1, RPS6KC1, RPS6KL1, RPUSD1, RREB1, RRP12, RSAD2, RSPO2, RTL10, RWDD3, RWDD4, S100A13, S1PR3, S1PR5, SAA2, SALL2, SAT2, SBK1, SCAF1, SCAI, SCN11A, SCN2B, SCN3A, SCN4B, SCN5A, SCN7A, SCNM1, SCO2, SDCCAG8, SDE2, SDHAF2, SEC14L4, SEC16A, SEL1L3, SELENOI, SELENOO, SELENOS, SEMA4A, SEMA6A, SEMA6C, SEMA6D, SENP3, SERP1, SERP2, SERPINA12, SERPINB4, SERPIND1, SGCG, SGK3, SGSM3, SH2D2A, SH2D3A, SH3BP5L, SH3TC1, SHH, SHISA2, SHISA3, SHISA7, SHOC1, SHROOM1, SHROOM4, SIGMAR1, SIK1, SIM2, SIRT3, SIRT7, SKIL, SLAIN2, SLAMF8, SLC15A2, SLC16A1, SLC16A5, SLC16A9, SLC17A9, SLC22A3, SLC25A21, SLC25A33, SLC25A35, SLC26A8, SLC27A5, SLC27A6, SLC29A4, SLC2A14, SLC35D4, SLC35E4, SLC40A1, SLC45A3, SLC52A2, SLC5A3, SLC60A2, SLC6A15, SLC9A3, SLCO2B1, SLCO5A1, SLFN5, SLIT2, SLK, SLMAP, SMARCA1, SMARCD3, SMCR8, SMIM1, SMIM19, SMLR1, SMN1, SMOC1, SMTNL2, SMYD3, SNAP23, SNCA, SNCB, SNIP1, SNORC, SNTB1, SNTG1, SNX11, SOCS4, SOCS7, SORL1, SOSTDC1, SOWAHD, SOX17, SOX30, SP100, SP140, SPACA9, SPATA2, SPATA33, SPATA9, SPG11, SPRED1, SPRING1, SPSB2, SPTAN1, SPTBN1, SPTY2D1, SREK1IP1, SRM, SRPRA, SRSF11, SRXN1, SS18L1, SS18L2, SSU72, ST3GAL2, ST6GALNAC3, ST8SIA5, STAG3, STAM2, STARD3NL, STARD5, STARD7, STEAP2, STK10, STK25, STK32C, STK36, STK38L, STK4, STMP1, STOX2, STX5, STXBP6, STYX, SUGP1, SULT1A1, SUPT5H, SUZ12, SWI5, SYAP1, SYNE1, SYNE3, SYNGR3, SYNJ1, SYP, SYT2, SYTL5, SZT2, TAB2, TAC1, TAC3, TAF12, TANK, TAOK1, TAP2, TARS3, TASP1, TATDN2, TBC1D10B, TBC1D16, TBC1D32, TBC1D9, TBX21, TBX6, TBXA2R, TBXAS1, TC2N, TCEA1, TCEA3, TCEAL3, TCF21, TCF25, TDG, TEF, TENM1, TFRC, TGFBR3, THAP1, THAP4, THBS4, THEMIS2, TIE1, TIGD1, TIMM29, TINF2, TIPE3, TJAP1, TLR5, TM4SF4, TMC1, TMC3, TMCC3, TMEFF2, TMEM141, TMEM143, TMEM151B, TMEM154, TMEM169, TMEM170A, TMEM171, TMEM176A, TMEM176B, TMEM200C, TMEM214, TMEM216, TMEM218, TMEM221, TMEM233, TMEM240, TMEM250, TMEM33, TMEM37, TMEM47, TMEM51, TMX1, TMX4, TNFAIP6, TNFRSF1B, TNFRSF21, TNFSF8, TNIP2, TNIP3, TNP1, TOMM20, TONSL, TOPORS, TPCN2, TPK1, TPM1, TPRN, TRAF1, TRAF4, TRAF7, TRAFD1, TRAM1L1, TRAPPC10, TREH, TRIL, TRIM17, TRIM36, TRIM41, TRIM52, TRIM66, TRIM68, TRIM9, TRIO, TRIR, TRIT1, TRMT10B, TRMT11, TRMT2A, TRMT61B, TRPA1, TRPC5, TRPM3, TRPM8, TRPV1, TSC22D4, TSEN54, TSG101, TSGA10, TSLIG1, TSLIG3A, TSPAN19, TSPOAP1, TSR3, TSSK3, TSSK4, TTC12, TTC29, TTC7A, TTLL6, TTN, TUB, TUBA1A, TULP4, TXNDC12, TXNRD3, TYRP1, UBE2D1, UBE2D2, UBE2E1, UBE2E3, UBE2V1, UBE3D, UBN2, UBQLN4, UBR7, UNC13C, UNC45A, UNC5C, USE1, USF1, USO1, USP10, USP18, USP31, USP32, USP34, USP44, USP45, USP46, USP51, VAC14, VAMP5, VASH2, VAX2, VCAM1, VNN1, VPS13A, VPS13B, VPS26C, VPS35L, VPS4A, VPS51, VSNL1, VTI1A, VTN, VWA1, VXN, WASHC4, WBP1, WDFY1, WDR17, WDR59, WDR6, WFIKKN1, WHAMM, WNK1, WNT2, WSCD1, XIAP, XKRX, XPC, XPO6, XRN1, XRRA1, YES1, YKT6, YME1L1, YTHDC2, YWHAG, ZBTB17, ZBTB20, ZBTB21, ZBTB3, ZBTB8A, ZC3H10, ZC3H12B, ZC3H12C, ZDHHC13, ZFP36, ZFP69B, ZFP91, ZFPM2, ZFYVE16, ZFYVE19, ZKSCAN1, ZKSCAN4, ZKSCAN7, ZMYM3, ZMYND19, ZNF106, ZNF107, ZNF114, ZNF121, ZNF132, ZNF143, ZNF146, ZNF16, ZNF169, ZNF19, ZNF202, ZNF217, ZNF229, ZNF235, ZNF267, ZNF326, ZNF334, ZNF345, ZNF365, ZNF395, ZNF397, ZNF414, ZNF418, ZNF43, ZNF431, ZNF438, ZNF460, ZNF467, ZNF469, ZNF474, ZNF500, ZNF513, ZNF525, ZNF560, ZNF572, ZNF576, ZNF584, ZNF594, ZNF595, ZNF606, ZNF611, ZNF613, ZNF629, ZNF646, ZNF652, ZNF658, ZNF66, ZNF662, ZNF670, ZNF680, ZNF681, ZNF701, ZNF706, ZNF708, ZNF713, ZNF718, ZNF738, ZNF747, ZNF749, ZNF763, ZNF766, ZNF770, ZNF771, ZNF785, ZNF786, ZNF792, ZNF800, ZNF808, ZNF821, ZNF91, ZNRD2, ZSCAN2, ZSWIM7, ZXDC
Column: pbio.3000599.s013.xlsx-RAS-only_transcriptome-Transcriptome_changes_exclusive_to_RAS-induced_Senescent_cells

Genes (26): ADSS2, ARPC5, ATP1A1, BID, CAPZB, CCL3, COPE, CST4, CXCL5, ELOB, ISOC1, ITGB3, LAP3, MAP3K9, MMP3, MMP9, NARS1, NRP1, PGM3, PTGR1, PYGB, RHOC, RPS10, SPTAN1, TFRC, YWHAG
Column: pbio.3000599.s013.xlsx-RAS-only_transcript_protein-Unnamed_1

Paper: PMC6964821 (part 3 of 3)
